Paper: PMC9696057
Gene lists read by software from the paper's tables and supplementary files (Rummagene). Names were converted to human gene symbols, whatever the organism studied; row order is not kept.

Column: viruses-14-02332.nxml--Name
Genes (5): KRAS, LZTR1, PTPN11, RAF1, SOS1
